Source: Rummagene, which extracts columns of genes from supplementary tables. Genes are given as human symbols even where the study used another organism, and not in the table's order.

Genes (19): RAB18, SPNS1, RP1, BTN1A1, CIDEB, NRL, NSDHL, ACSL1, PRPF8, LRP1, PLIN3, PPARD, ACSL3, CIDEA, APOO, SCGB1D4, RP9, HIF1A, CIDEC
Column: 18_2026_6358_MOESM6_ESM.xlsx-Sheet0-From

Paper: PMC13710739
